Paper: PMC13670198
Gene lists read by software from the paper's tables and supplementary files (Rummagene). Names were converted to human gene symbols, whatever the organism studied; row order is not kept.

Column: EMIDDT-26-E18715303431252_SD1.pdf-12-TF
Genes (14): ELF1, CTCF, RELA, JUND, RAD21, MAX, CREB1, FOXA2, STAT3, USF2, NRF1, FOXA1, MYC, USF1

Column: EMIDDT-26-E18715303431252_SD1.pdf-13-CEBPB
Genes (24): MED1, RUNX1, GATA2, ERG, JUN, RAD21, MYC, FOXA1, RELA, FOSL2, JUND, FOS, STAG1, TEAD4, ZNF143, SMARCA4, SPI1, GATA1, CEBPB, ELF1, MAX, NRF1, SMC3, CTCF
